Paper: PMC7930748
Source: Rummagene, which extracts columns of genes from supplementary tables. Genes are given as human symbols even where the study used another organism, and not in the table's order.

Column: Table_5.XLSX-Sheet1-Supplementary_Table_3_Comparison_of_differentially_expressed_genes_DEGs_between_Bbs8-_-_and_control_with_RPE-specific_gene_lists
Caption: adult RPE-specific and RPE signature genes published in Strunnikova et al. (2010) (Figure 1B, **Supplementary Table 5**)  Gene Ontology enrichment analysis of the differentially expressed genes (DEGs) between Bbs8-/- and control at P29. The Biological Process (BP_FAT) terms enriched among the down-regulated (n = 1,220) and up-regulated (n = 1,056) genes are highlighted in green (A) and red (B), respectively. For each BP annotation cluster, the GO identifier (“GO:”), associated term (“Term”) and Enrichment score are provided. The genes belonging to each term are listed in column D (and their total number in column C under “count”). False Discovery Rate score (FDR) is shown in column E  Click here for additional data file
Genes (87): EHHADH, TMEM127, OPN1LW, CXCR4, ACSL1, OGN, RHO, LYVE1, NDNF, TNPO1, TMEM176B, MNDA, DDC, RORB, PDE6G, FXYD3, LGI1, PDE6D, ASPH, TRPC1, CDKN1C, RCVRN, PSD3, CFH, SERPINA3, GPX3, PLA2G2A, S100A8, CPEB3, HEG1, MAK, RAPGEF4, IL33, NPL, HLA-DRA, RBP3, UNC119, TOB1, MYO6, CPE, LMOD1, CFI, HMGCS2, S100A9, MEGF9, MREG, HLA-DQB1, CHN1, GAP43, SLC16A3, RARRES1, LRAT, IL1R2, TOB2, HPGD, KCNV2, CFD, CHI3L1, IMPG1, TOX3, BMP5, LYZ, NR1D1, RBP4, PPEF2, HLA-DRB4, RNASE6, EZH1, CD163, VNN2, ITGBL1, MAFB, JCHAIN, RGS1, SAG, LEPR, ACSL3, IL6ST, FBLN1, SPP1, CLUL1, PDE6H, FHIT, SLC25A24, EDNRB, KLF9, SUSD5

Column: Table_5.XLSX-Sheet1-Unnamed_1
Genes (69): POGLUT2, HBG1, GOLGA1, ASPM, KCND2, CTSV, CYP27A1, TRPM3, PSPH, RADX, BARD1, SERPINH1, PTPRD, IGF2BP3, COL11A1, COL8A1, FAM13A, ELN, KCNAB1, NUP93, HSD17B2, NELL2, FGFR3, PPFIBP2, MSMO1, ADAMTSL3, PTH, SGMS1, NID2, CLGN, PXDN, CYTL1, MFAP2, LIPG, GLRB, RELN, TF, TMEFF1, HOMER1, APC, MAB21L2, COL9A3, FLRT2, SOX11, TYR, MITF, DAAM1, PDGFC, TSPAN12, CTNND2, NBEA, PRMT7, PLCE1, CAPN3, HACD1, TRPC4, NREP, LRRC1, WFDC1, RASGRP3, SLC5A3, TRO, MYRF, SFRP1, SMC6, TNNC1, ABHD2, PIK3C3, PNPLA3

Column: Table_5.XLSX-Sheet1-Unnamed_2
Genes (162): TAX1BP1, MBNL2, SORBS2, ZNF19, SFRP5, GULP1, BDH2, KLHL21, PTPRG, CRYAB, RHOBTB3, BMP4, KLHL24, ALDH1A3, USO1, SLC2A1, GJA1, SLC12A2, SLC6A15, SIX3, LAMP2, PCYOX1, FOXD1, NAV3, GRAMD2B, WWTR1, DNAJB14, RDH11, DAP3, RRAGD, GAS1, KIZ, PLCB4, USP34, TTR, DZIP1, CRX, IGF2BP2, EID1, GPNMB, TIMP3, SULF1, PSME4, ITM2B, SIL1, DIXDC1, BEST1, ANKRD12, SLC7A5, IFT74, PDZD8, ASAH1, TRPM1, CHRNA3, PAK1IP1, PRNP, LAPTM4B, CALU, FGFR2, LSR, DCUN1D4, SLC24A1, ADCY9, WWC2, SEMA3C, PKNOX2, STAM2, MANEA, PDPN, HSP90B1, RBP1, PLAG1, IGFBP5, COL8A2, PTGDS, SDC2, MPHOSPH9, APLP1, ARMC9, TVP23B, RNF13, FADS1, RPE65, SLC39A6, SLC4A2, CLCN4, LIMCH1, NHERF1, GPR143, CTBP2, NUDT4, SLC6A6, SLC16A1, MED8, CYP20A1, ADAM9, PLOD2, RAB38, CDH3, SMC3, GOLPH3L, WASL, UBL3, DCT, BHLHE41, LHX2, NDC80, SMAD6, MFAP3L, CSPG5, MYRIP, TFPI2, NOL8, LGALS8, ITGAV, PTCH1, LOXL1, VEGFA, DMXL1, SOSTDC1, COX15, RDH5, SERPINF1, TTLL4, RBM34, DHPS, TYRP1, LIN7C, MAP9, NRIP1, CDH1, EFHC1, AKIRIN1, ENPP2, CRIM1, UTP3, FRZB, OSTM1, SLC16A4, NEDD4L, BCLAF1, PHACTR2, MPDZ, MET, PRRC2C, DEGS1, SGK3, DUSP4, GPM6B, GEM, PMEL, MAB21L1, SLC6A20, AHR, HSPA13, ATF1, CDO1, ARL6IP1, EFEMP1, PITPNA, SPAST, SCAMP1
